Source: Rummagene, which extracts columns of genes from supplementary tables. Genes are given as human symbols even where the study used another organism, and not in the table's order.

Genes (248): ACTN4, ADAM9, ADGRG6, AFAP1L2, AFDN, AHCY, AHNAK, AKR1B1, AKR1C2, ANKRD26, ANO1, ANTXR1, ANXA11, ANXA2, ANXA5, AP1B1, APLP2, APP, ARHGAP12, ARHGAP5, ARHGEF10L, ARHGEF5, ARHGEF7, ARPC3, ARRB1, AXL, BAIAP2, BMPR2, C11orf52, CAVIN1, CBLB, CCDC50, CCDC88A, CCT8, CDK1, CDK2, CEP89, CGN, CHN2, CILK1, CLDN11, CLDN3, CLOCK, CLTC, CMTM6, COL17A1, CRIM1, CRIP1, CTNNB1, CTNND1, CTTN, CXADR, DAG1, DCBLD2, DDR2, DDX17, DDX3X, DOCK5, DOK1, DPYSL2, DSG2, DSP, DYNLL1, EEF1G, ENO1, EPB41L1, EPHA2, EPHA4, EPHA7, EPHB3, EPHB4, EPS8, EPS8L1, ERBB2, ERBB3, ERBIN, ERP29, ERRFI1, ESYT1, F2R, FAM168A, FAT1, FBXL7, FGD6, FGFR1, FLNB, FLOT1, GAB2, GDI2, GPRC5A, GPRC5B, GPRC5C, GRB2, GRB7, GSK3B, H4C1, HEG1, HGS, HMGB1, HNRNPA0, HNRNPA2B1, HNRNPA3, HNRNPK, HNRNPUL1, HSP90AA1, HSP90AB1, HSPB1, IFNGR1, ILF3, INPPL1, IRS1, ITGB1, ITGB5, ITSN2, JAK1, KIF23, KIRREL1, KRT18, LAMTOR1, LAPTM4A, LAPTM5, LCK, LDLR, LIME1, LMO7, LRP10, LSR, LYN, MAGED2, MAGOHB, MAP4K5, MAPK14, MATCAP1, MFAP3, MID1, MISP, MTMR10, MYO1E, NCKIPSD, NECTIN2, NECTIN3, NEDD9, NRP1, NUCLEOLIN, NUF2, ORAI1, OSMR, PALS1, PAPSS2, PARD3, PARD3B, PCDH1, PCDH7, PDLIM7, PFKP, PGK1, PGM1, PHB1, PIK3AP1, PIK3CB, PIK3R1, PKM, PKMYT1, PKP2, PKP3, PKP4, PLD3, PLEKHA7, PMEPA1, PODXL, POF1B, PRKCD, PRRG1, PSMA2, PSMB4, PTBP3, PTK2, PTPN6, PTPRB, PTPRE, PTPRJ, PTTG1IP, RAB1B, RAB2A, RAB8A, RASA1, RBM14, RBM3, RHOT1, ROR1, RPL10A, RPS3, SCAMP3, SCEL, SCRIB, SDCBP, SF3A3, SH2D4A, SHANK2, SHB, SLC12A2, SLC20A1, SLC38A2, SMC1A, SNRNP70, SPRY1, SPRY2, SPRY4, SPTBN1, SPTLC1, SRCIN1, STAT3, STX4, TBCB, TEC, TGM2, TJP1, TJP2, TK2, TKT, TLN1, TLN2, TMC5, TMEM127, TNFRSF1A, TNK2, TNS3, TOLLIP, TOM1L1, TRA2B, TSG101, TSPAN3, TWF2, TXNRD1, UBASH3B, UBR5, USP6NL, VANGL1, VAV1, VIM, VSIR, VTI1B, WASL, WIPF2, WWC1, YBX1, YIF1A, YTHDC1
Column: CTM2-11-e337-s010.xlsx-20200225-right-hgnc_symbol_1
Caption: Dataset 1. The levels of phosphotyrosine in multiple proteins were significantly elevated in pancreatic cancer cell lines. The excel file is shown in additional attachment  Click here for additional data file

Paper: PMC7908048
